Paper: PMC8790871
Source: Rummagene, which extracts columns of genes from supplementary tables. Genes are given as human symbols even where the study used another organism, and not in the table's order.

Column: 12887_2021_3024_MOESM1_ESM.doc-0-ABHD5
Caption: and genomic DNA was extracted from leukocytes of patients. The coding exons of the **1**  Additional file 1
Genes (21): ALG14, BIN1, CHAT, CLCN1, COLQ, CRPPA, DNAJB6, DUX4, FHL1, GMPPB, KLHL9, LPIN1, MUSK, NDUFB3, PIEZO2, POMK, RAPSN, SGCE, SYNE1, TNPO3, YARS2

Column: 12887_2021_3024_MOESM1_ESM.doc-0-ACADVL
Caption: and genomic DNA was extracted from leukocytes of patients. The coding exons of the **1**  Additional file 1
Genes (20): ALG2, CHKB, CNBP, COQ8A, CPT2, DNM2, DYSF, FKBP14, GNE, ITGA7, LAMA2, LRP4, MYBPC1, NEB, PLEC, POMT1, RBCK1, SGCG, SYNE2, TOR1AIP1

Column: 12887_2021_3024_MOESM1_ESM.doc-0-ACTA1
Caption: and genomic DNA was extracted from leukocytes of patients. The coding exons of the **1**  Additional file 1
Genes (20): ANO5, CACNA1A, CHRNA1, CRYAB, DOK7, ECEL1, FKRP, ITGA9, LAMB2, MAMLD1, MYBPC3, PABPN1, PLOD1, POMGNT2, POMK, POMT2, RYR1, SLC28A2, TCAP, TPM2

Column: 12887_2021_3024_MOESM1_ESM.doc-0-ACVR1
Caption: and genomic DNA was extracted from leukocytes of patients. The coding exons of the **1**  Additional file 1
Genes (20): ATP2A1, CACNA1S, CHRNB1, CNTN1, DAG1, DOLK, EMD, FKTN, GYG1, KBTBD13, LAMP2, MATR3, MYF6, PFKM, PLOD2, PRKAG2, SCN4A, SIL1, TIA1, TPM3

Column: 12887_2021_3024_MOESM1_ESM.doc-0-AGK
Caption: and genomic DNA was extracted from leukocytes of patients. The coding exons of the **1**  Additional file 1
Genes (20): ATP5F1A, CAPN3, CHRND, COL12A1, DARS1, DPAGT1, ENO3, FLNC, GYS1, HACD1, KCNA1, LARGE1, MEGF10, MYH14, PGAM2, PLOD3, SELENON, SLC16A2, TK2, TRAPPC11

Column: 12887_2021_3024_MOESM1_ESM.doc-0-AGL
Caption: and genomic DNA was extracted from leukocytes of patients. The coding exons of the **1**  Additional file 1
Genes (20): B3GALNT2, CAV3, CAVIN1, CHRNE, COL6A1, DES, DPM1, ETFA, GAA, HADHB, KCNE3, LDB3, MSTN, MYH2, PGK1, PNPLA2, SGCA, SLC22A5, TMEM43, TRIM32

Column: 12887_2021_3024_MOESM1_ESM.doc-0-AGRN
Caption: and genomic DNA was extracted from leukocytes of patients. The coding exons of the **1**  Additional file 1
Genes (19): CCDC78, CHRNG, COL6A2, DMD, DPM2, ETFB, GBE1, HSPG2, KLHL40, LDHA, MTM1, MYH7, PGM1, POLG2, PUS1, RXYLT1, SGCB, SLC25A20, TTN

Column: 12887_2021_3024_MOESM1_ESM.doc-0-ALG13
Caption: and genomic DNA was extracted from leukocytes of patients. The coding exons of the **1**  Additional file 1
Genes (20): BAG3, CFL2, CHST14, COL6A3, DMPK, DPM3, ETFDH, GFPT1, ISCU, KLHL41, LMNA, MTMR14, MYOT, PHKA1, POMGNT1, PYGM, SGCD, SMCHD1, TNNT1, VCP

Column: 12887_2021_Article_3024.nxml--Gene; 12887_2021_3024_MOESM2_ESM.doc-0-Gene
Caption: The enrolled 56 patients with congenital myopathies included 3**2**  Clinical, pathological and genetic data of 58 patientsRYR1TTNTNNT1NEBunknownDNM2Unknown/ACTA1
Genes (6): ACTA1, DNM2, NEB, RYR1, TNNT1, TTN
